Paper: PMC11141690
Gene lists read by software from the paper's tables and supplementary files (Rummagene). Names were converted to human gene symbols, whatever the organism studied; row order is not kept.

Column: v319.xml-Table_1-Familial_HCM_60_of_all_HCM
Genes (8): ACTC1 MYBPC3 MYH7 MYL2 MYL3 TNNI3 TNNT2 TPM1

Column: v319.xml-Table_1-Unnamed_2
Genes (6): ACTC1 MYH7 TNNC1 TNNT2 TPM1 TTN
